Source: Rummagene, which extracts columns of genes from supplementary tables. Genes are given as human symbols even where the study used another organism, and not in the table's order.

Genes (8): CASP1, FCER1G, FCGR1A, GMFG, PIK3R2, PTPRC, RGS1, TYROBP
Column: BMRI2024-6810200.nxml-Table_2-Genes

Genes (7): CTCF, INSM1, NHLH1, PLAG1, PPARG, REST, RREB1
Column: BMRI2024-6810200.nxml-Table_5-TFs

Paper: PMC11343637
